Paper: PMC10071117
Source: Rummagene, which extracts columns of genes from supplementary tables. Genes are given as human symbols even where the study used another organism, and not in the table's order.

Column: 2022_281196_GONZALEZ-GIL_TABLE_SUPPL.xlsx-Table_S1_Regions_included-Gene
Genes (87): BCL11B PRKCZ IKZF1 PTEN SH2B3 GATA3 MSH2 AKT1 TET2 BMI1 JAG1 KMT2C USP7 RUNX1 MTOR JAK1 RPL10 MYB NRAS HUWE1 GATA2 HES1 NOTCH2 CREBBP ETV6 PHF6 MYCN USP9X HNRNPA1 MTMR3 NOTCH3 DNMT3A TP53 NF1 FBXW7 WT1 PTPN11 MED12 NT5C2 ECT2L HERC1 ASXL2 IGFLR1 BRAF RPL5 KRAS CDKN1B CCND3 SMARCA4 ZRSR2 DHX15 EZH2 DNM2 CTCF RELN LEF1 FLT3 TSPYL2 PIK3CD KMT2D JAG2 CBL EP300 DDX3X BAZ1A IDH1 IL7R KDM6A NR3C1 IDH2 PIK3R1 SETD2 NSD2 ORAI1 KMT2A HNRNPR U2AF1 BCOR SUZ12 FAT1 EED NOTCH1 JAK3 MLLT10 FAT3 STAT5B CNOT3
